Paper: PMC8059806 (part 44 of 52)
Gene lists read by software from the paper's tables and supplementary files (Rummagene). Names were converted to human gene symbols, whatever the organism studied; row order is not kept.

Column: pone.0249406.s001.xlsx-2881-Unnamed_1
Genes (1332): ABCA3, ABCB8, ABCD1, ABCF2, ABCG1, ABCG4, ABHD12, ABHD2, ABR, ABTB1, ACAD9, ACAP1, ACBD4, ACER1, ACO1, ACO2, ACTN1, ACTR3B, ACVRL1, ADCY7, ADGRD1, ADGRL3, ADORA1, ADPRHL1, ADRB3, ADRM1, AFG3L2, AFMID, AGO1, AGPAT1, AGRN, AGXT, AIFM3, AIP, AK1, AKAP10, AKAP3, AKAP4, AKAP6, AKAP8, AKT1, AKT1S1, ALDH3A1, ALDH3A2, ALKBH4, ALKBH6, ALOX12, ALPL, AMPD2, ANAPC15, ANGEL1, ANGPT2, ANGPTL2, ANKH, ANKLE2, ANKRD10, ANKRD13A, ANKRD16, ANKRD40, ANKRD54, ANP32A, ANXA11, ANXA2, ANXA5, AOC3, AP1B1, AP1M1, AP2A2, AP3M2, APBA2, APBB1, APMAP, APOA4, APOLD1, AQP2, AQP4, ARF1, ARHGAP1, ARHGAP10, ARHGAP17, ARHGAP24, ARHGAP35, ARHGDIA, ARHGEF10L, ARHGEF40, ARHGEF7, ARL2, ARMC7, ARPP21, ASAP1, ASB6, ASNS, ATE1, ATF7, ATG101, ATG13, ATG14, ATG4B, ATG7, ATG9A, ATN1, ATOH8, ATP13A1, ATP13A2, ATP1A2, ATP2A3, ATP6V0C, ATXN7L3, AXIN1, AXIN2, B3GAT1, B3GAT3, B4GALT5, BAD, BAIAP2, BAIAP2L2, BATF, BAZ1B, BCAM, BCL11A, BCL2L1, BCL2L2, BCO1, BET1L, BFAR, BHLHE41, BNIP3, BOK, BORCS8, BRPF1, BTBD19, BTBD6, C1QTNF12, C1QTNF6, C8G, CABIN1, CABYR, CACNA1S, CACNG1, CACNG2, CACNG3, CACNG6, CADM3, CALB1, CALML5, CALY, CAMK1G, CAMK2G, CAMK2N2, CAMKK1, CAMKK2, CAMKV, CAMSAP3, CAPN2, CAPZB, CARMIL3, CARNS1, CASKIN2, CASR, CASTOR1, CAV3, CAVIN1, CAVIN3, CBX6, CCDC106, CCDC124, CCDC183, CCDC28B, CCDC32, CCDC69, CCDC85B, CCDC97, CCDC9B, CCHCR1, CCL3, CCND1, CD14, CD151, CD40, CD47, CD72, CDC25B, CDC34, CDC42BPB, CDC42EP5, CDH15, CDK18, CDK2AP1, CDK3, CDKN2B, CDYL, CELF2, CELF3, CEP104, CERCAM, CFAP74, CHAC1, CHCHD6, CHD2, CHERP, CHGA, CHKA, CHMP6, CHN1, CHPF, CHST1, CHST10, CHST13, CIAPIN1, CIITA, CIT, CITED4, CIZ1, CKM, CLDN12, CLDN15, CLDN3, CLDN4, CLDN5, CLEC11A, CLIC3, CLPTM1L, CLSTN3, CMPK2, CMTM3, CMTM4, CMTM7, CNDP2, CNFN, CNGB1, CNKSR1, CNKSR3, CNNM2, CNOT12, CNOT3, COIL, COL5A1, COL6A1, COL6A3, COL7A1, COL9A3, COLGALT1, COLQ, COPS7A, COPS7B, CORO6, COTL1, COX10, COX19, COX4I2, COX6B2, CPSF4, CRABP2, CRACR2B, CREB3L2, CREB3L3, CRELD2, CRKL, CRYBB1, CRYBB3, CRYL1, CSDC2, CSF1R, CSNK1D, CSNK1G1, CSNK1G2, CSRP1, CST3, CTNNBIP1, CTNND1, CTNS, CTSD, CTSW, CUEDC1, CUEDC2, CUX2, CXCR3, CYB561, CYB5R3, CYP2C18, CYTH3, D2HGDH, DAPK3, DBN1, DBNDD1, DCAF12, DCAF15, DCAF7, DCTD, DDA1, DDR1, DDX19A, DDX19B, DDX31, DDX39B, DDX41, DECR2, DEDD, DENND1A, DEPDC5, DERL3, DES, DESI1, DET1, DEXI, DGCR6L, DGKD, DHCR7, DHRS11, DHX32, DHX34, DHX35, DHX8, DIP2B, DIS3L2, DKC1, DKK3, DLG5, DLGAP3, DLX1, DLX3, DMRTA2, DMTN, DMWD, DNAJA1, DNAJB11, DNAJB13, DNAJC30, DNAJC5, DNALI1, DNASE1L2, DNM2, DOK2, DOK4, DPP6, DPP9, DPYSL5, DRD2, DRG2, DTNA, DTX1, DTX3, DUSP22, DUSP3, DVL3, DYM, ECE1, ECEL1, EDF1, EDN2, EEF1A2, EEF1E1, EEF2, EFHD2, EFNB2, EGLN3, EGR4, EHBP1L1, EHD2, EHMT1, EI24, EIF2AK1, EIF3B, EIF4EBP1, EIF4EBP2, EIF4H, EIF5, EIPR1, ELF3, ELL, ELMO3, ELOA, ELOF1, EME1, EMG1, EMID1, EMILIN2, ENHO, ENTPD8, EPHB2, EPHX1, EPN1, EPN3, ERAL1, ERI3, ESAM, ESPN, ESRRA, ESRRB, ESS2, EVA1B, EVC, EVL, EXOC3, EXOC3L4, EXTL1, EZH1, EZR, FA2H, FAAP100, FADS2, FADS6, FAM131A, FAM20C, FAM78A, FBH1, FBLIM1, FBXL14, FBXL16, FBXL2, FBXO10, FBXW2, FCN2, FEM1A, FEN1, FERMT1, FEZ1, FGD5, FGF18, FGFR1, FGFR2, FGFR4, FIBIN, FIZ1, FKBP4, FLNB, FNBP1, FNDC5, FOSB, FOSL2, FOXC2, FOXJ1, FOXJ2, FOXN1, FOXO4, FRMD6, FSCN1, FSTL3, FXYD6, FXYD7, FYN, FZD7, GAD1, GAL, GALNT15, GALNT16, GALNT17, GALNT18, GALNT2, GALNT9, GARRE1, GAS6, GATA2, GATA4, GATB, GATD1, GATD3, GBGT1, GGA3, GGT5, GIGYF2, GINS4, GIPC1, GLB1L2, GMPR, GNA15, GNAI2, GNAL, GNAO1, GNB1, GNG7, GOLGA1, GOLGA7B, GON4L, GOSR2, GPAM, GPAT4, GPC1, GPR146, GPR37L1, GPS1, GPT2, GPX2, GRAMD1A, GRB7, GRID1, GRIN1, GRK2, GRSF1, GSN, GSS, GSTM1, GTF2H5, GTF3C1, GTF3C5, GTPBP1, GYS1, H1-3, H1-4, H2AJ, H2AX, HAAO, HAMP, HAPLN2, HAPLN3, HAUS5, HAUS7, HCFC1, HDAC7, HDGFL1, HEBP2, HEPACAM, HES5, HES6, HEXA, HEYL, HIF3A, HIGD2A, HIP1R, HIPK4, HIRA, HMGA1, HMOX2, HNF1B, HOXA3, HPCA, HPCAL1, HPD, HSD3B7, HSPB6, HSPB8, HSPG2, HTRA3, HTT, HVCN1, ICAM5, IDH3G, IER2, IFITM10, IFITM5, IFT140, IGF2, IKBKB, IL2RG, IL6R, ILDR2, ILF2, ILF3, ING4, INPP5B, INPP5K, INPPL1, INTS3, INTS4, IRAK1, ISOC2, ITFG2, ITGB4, ITIH4, ITM2C, ITPKA, ITPKC, ITPR3, ITPRIP, JAG1, JAM3, JARID2, JOSD1, JOSD2, JPH1, JUNB, JUP, KAT2A, KAT5, KATNIP, KCNAB3, KCNC4, KCNMB1, KCNN4, KCTD10, KCTD17, KCTD5, KDM2A, KDM6B, KHK, KIAA0930, KIF17, KIF3B, KIF3C, KLC2, KLF6, KLHL18, KLHL25, KLK10, KLK5, KRT71, KRT75, KRT8, KRT81, KRT83, KRT85, KRT86, LAD1, LAMB3, LARS2, LASP1, LAT, LBH, LBX1, LCK, LCORL, LDLR, LEMD2, LENG8, LFNG, LGALS3, LHFPL2, LHFPL4, LHPP, LHX2, LHX5, LIMK2, LIMS2, LLGL1, LMOD1, LMTK2, LMX1B, LPAR3, LPCAT3, LPO, LRATD1, LRATD2, LRRC23, LRRC71, LRRFIP2, LSP1, LSS, LTA, LTBP3, LY6D, LY6H, M6PR, MAB21L4, MACROD1, MAD1L1, MADD, MAGIX, MAP2K3, MAP2K4, MAP2K5, MAP3K10, MAP3K11, MAP3K3, MAP4, MAP4K2, MAPK1, MAPK14, MAPK3, MAPK8IP2, MAPK8IP3, MAPRE3, MARCHF2, MARCHF8, MARK2, MARVELD1, MAT1A, MBOAT1, MBOAT7, MCAT, MCC, MCL1, MCM5, MDFI, MDGA1, MED15, MED19, MED20, MED9, MEF2D, MEIS1, MEN1, MEPCE, METAP1, MFAP4, MFGE8, MGRN1, MICALL1, MID1IP1, MIER2, MIF, MIGA2, MINDY4, MINK1, MKNK2, MLPH, MLST8, MMP15, MMP17, MOB2, MOB3B, MOK, MPP2, MPZ, MRFAP1, MROH6, MRPL14, MRPL28, MRPL40, MRPS2, MRTO4, MSI1, MTA1, MTFR1, MTG2, MTHFR, MTMR3, MTSS1, MUC1, MUL1, MUS81, MVB12A, MVK, MXD1, MXD4, MXI1, MYADM, MYH14, MYMK, MYO10, MYO1D, MYO1F, MYO7B, MYOD1, NAA50, NAA60, NACC1, NAIF1, NANOS3, NAT9, NAV1, NCAN, NCF1, NCK2, NCKIPSD, NCS1, NDEL1, NDUFA3, NDUFAF6, NDUFS6, NECAB2, NECAB3, NEDD4L, NEK6, NEO1, NFATC1, NGFR, NHERF2, NHERF4, NKAPL, NKX2-5, NLGN2, NLRP5, NME3, NMNAT2, NMT2, NPLOC4, NPTX1, NPTX2, NR1H2, NR2F1, NRBP1, NRM, NRSN2, NRTN, NRXN2, NSFL1C, NSG2, NT5DC2, NTNG2, NUDT16L1, NUMA1, NUP210, NUTF2, NXF1, OCRL, OGDH, OSBP2, OSR1, OTOP3, OTUB1, OTULIN, OVOL1, P2RX3, P3H1, PACSIN1, PACSIN2, PADI1, PAICS, PANX2, PAOX, PAPOLG, PARG, PARP10, PATL1, PAX5, PC, PCDHGC3, PCSK2, PDAP1, PDCD1, PDE1B, PDK2, PDLIM7, PDXK, PDXP, PEG10, PEX6, PFKFB3, PFKFB4, PGGHG, PGPEP1, PGS1, PHC2, PHF12, PHF19, PHLDA1, PHLDB3, PHRF1, PHYHIP, PI4K2A, PI4KA, PIN1, PITPNB, PITX3, PKN3, PKNOX1, PLA2G15, PLA2G2F, PLAC9, PLBD2, PLCB3, PLCG1, PLEKHG3, PLEKHG5, PLEKHH1, PLEKHO2, PLPP7, PLPPR2, PLXNB2, PLXND1, PMF1, PMM1, PMM2, PNKD, PNPLA2, POFUT2, POFUT4, POLDIP2, POLR1A, POLR2F, POLR2J, POLR2L, POLR3H, PPCS, PPIL2, PPP1R12C, PPP1R37, PPP1R7, PPP2R1A, PPP2R5C, PPP5C, PPP6R1, PPT2, PRDM6, PREB, PRELP, PRKAB1, PRKAR1A, PRKCA, PRKCG, PRKCSH, PRMT2, PRMT2IP, PRPH2, PRR3, PRRC2B, PRRT1, PSAP, PSAPL1, PSMD5, PTBP1, PTDSS1, PTK7, PTMA, PTOV1, PTP4A3, PTPN5, PTPRA, PTPRN, PTTG1IP, PUF60, PUM1, PXDC1, PYCR3, PYGO2, QSOX1, R3HDM4, RAB11B, RAB11FIP3, RAB15, RAB22A, RAB35, RAB3A, RAB3D, RAB3IL1, RAB7A, RAB7B, RAB8A, RABEP2, RABL2B, RAD1, RAD23A, RAD51B, RAD9A, RAD9B, RADIL, RAI1, RALB, RALBP1, RALGAPB, RALGDS, RANBP10, RANBP3, RANGAP1, RAP1GAP, RAP2A, RAPGEF2, RARA, RARG, RASA3, RASL10A, RAX2, RBBP9, RBP4, RBP5, RBPMS2, RBX1, RCBTB1, RCVRN, RECQL5, REEP2, REEP6, REM1, REM2, RER1, REXO1, RFX1, RGP1, RHOB, RHOD, RHOF, RHOG, RHOJ, RIOK3, RIPK4, RNASEH1, RNASET2, RNF145, RNF207, RNF220, RNF4, RPA1, RPH3A, RPRM, RPRML, RPS6KA2, RPS6KA4, RPS6KL1, RPUSD1, RRAD, RRM2, RTL8C, RUVBL2, RXRA, S1PR2, SAG, SARM1, SASH3, SATB1, SBF1, SBNO2, SCAMP4, SCAMP5, SCLY, SCN1B, SCN2B, SCN4B, SCRG1, SCRIB, SCRN1, SCUBE1, SDF4, SDSL, SEC14L1, SEC16A, SELENON, SELENOO, SELENOW, SEMA4F, SEMA6A, SEPTIN1, SEPTIN6, SEPTIN8, SERBP1, SERPINA12, SERPINB2, SETD1A, SEZ6, SFN, SFRP2, SFXN1, SFXN2, SGK1, SGPL1, SGSH, SGSM1, SGSM2, SGSM3, SH2B2, SH3BP4, SH3GL1, SHF, SHISA4, SHKBP1, SIDT2, SIK2, SIPA1L1, SIRPA, SIRT3, SIVA1, SIX6, SKA3, SLC12A5, SLC16A13, SLC16A6, SLC1A4, SLC20A2, SLC22A23, SLC24A4, SLC25A22, SLC25A25, SLC27A1, SLC2A4RG, SLC2A6, SLC31A2, SLC35E1, SLC37A1, SLC37A2, SLC39A13, SLC39A14, SLC39A4, SLC43A2, SLC44A2, SLC46A1, SLC52A3, SLC6A1, SLC6A13, SLC6A9, SLC9A2, SLC9A9, SMARCB1, SMG5, SMG6, SMIM1, SMTN, SNAI1, SNAPC4, SNCB, SND1, SNU13, SNX11, SNX15, SNX17, SNX19, SNX22, SNX9, SOBP, SORBS2, SOX10, SOX13, SOX15, SP140L, SP2, SPATA2L, SPECC1L, SPEN, SPI1, SPOCK2, SPON1, SPRY1, SPSB1, SPSB2, SPSB3, SPTB, SPTBN5, SQSTM1, SRF, SRM, SS18L1, SSR1, SSR3, SSRP1, ST3GAL1, ST6GALNAC6, STARD13, STARD3, STARD9, STAT3, STK11IP, STK16, STK25, STK39, STPG1, STRADA, STX1A, STX1B, STXBP1, SUCLG1, SUGP1, SULT4A1, SUPT4H1, SURF6, SUSD6, SVIL, SYNDIG1, SYNGAP1, SYNGR2, SYNGR3, SYNJ1, SYNRG, SYT13, SYT5, TACC1, TADA3, TAF4, TAFA5, TAMALIN, TAPBP, TAX1BP3, TBC1D10C, TBC1D14, TBC1D17, TBC1D22A, TBC1D22B, TCF15, TCF20, TCF7L2, TCL1B, TCN2, TEAD3, TEKT5, TEN1, TENT4A, TENT5B, TEX264, TFAP2A, TFAP4, TFCP2L1, TFDP1, TFE3, TFEB, TFF3, TGFBR2, TGFBRAP1, TGM2, THRA, THTPA, TIMCC, TIMM22, TINAGL1, TJAP1, TK1, TLK2, TLNRD1, TM4SF5, TM9SF4, TMBIM6, TMEM120A, TMEM120B, TMEM130, TMEM138, TMEM143, TMEM150B, TMEM163, TMEM185A, TMEM222, TMEM229B, TMEM231, TMEM250, TMEM38A, TMEM43, TMEM45B, TMEM59L, TMEM63B, TMEM94, TNF, TNFAIP1, TNFRSF1A, TNFRSF1B, TNK2, TNNI1, TNNI2, TNS2, TNS4, TOB2, TOLLIP, TOMM40, TP53I13, TPPP3, TPSAB1, TRABD, TRAIP, TRAPPC12, TRIB1, TRIM29, TRIM44, TRIM46, TRMT61A, TRPV4, TRPV6, TRRAP, TSC22D1, TSEN34, TSNARE1, TSPAN14, TSPAN15, TSPAN33, TSPAN4, TSPAN7, TSPAN9, TSPYL1, TTC7B, TTL, TTLL12, TTLL3, TTYH3, TUBB4A, TUBGCP3, TUBGCP6, TULP3, TVP23B, TWIST2, TXNRD3, UBAC2, UBAP1, UBE2F, UBE2I, UBE2L3, UBE2O, UBE3C, UFD1, UNC93B1, UPB1, UPK3B, URB2, URM1, UROC1, UROS, USF2, USP20, USP30, USP40, USP5, VAMP1, VAMP8, VAT1L, VIPR1, VMAC, VMP1, VPS26B, VPS26C, VPS51, VPS53, VSTM2L, VWA1, WDR1, WDR6, WDR81, WDR90, WHR1, WNK1, WNT11, WNT3A, WSCD1, WTIP, XPO4, XPO6, XPO7, XRCC3, YAP1, YPEL1, YWHAE, YWHAH, ZAR1, ZBTB8A, ZC3H12A, ZC3H18, ZCCHC24, ZDHHC1, ZDHHC14, ZDHHC8, ZFAND2A, ZFAND3, ZFP3, ZGPAT, ZMAT5, ZMIZ2, ZMYND8, ZNF274, ZNF341, ZNF346, ZNF362, ZNF385A, ZNF526, ZNF527, ZNF541, ZNF653, ZNF740, ZNF771, ZNF777, ZSWIM7, ZWINT

Column: pone.0249406.s001.xlsx-2881-Unnamed_2
Genes (1687): AAMP, ABAT, ABCB8, ABCD1, ABCF2, ABCG4, ABHD12, ABHD16A, ABHD6, ABI3, ABLIM3, ABR, ABTB3, ACAP3, ACIN1, ACO2, ACOT7, ACSL1, ACSS2, ACTL6B, ACTN1, ACTR2, ACVRL1, ADA2, ADAM19, ADAM23, ADAMTSL2, ADAP2, ADCY7, ADCYAP1R1, ADD2, ADGRD1, ADGRG7, ADIG, ADORA1, AEBP1, AFF1, AFMID, AGPAT1, AGTRAP, AIFM3, AIP, AKAP6, AKIRIN2, AKT1S1, ALDH18A1, ALDH1L1, ALDH5A1, ALDH7A1, ALDOC, ALKBH1, ALKBH5, AMMECR1L, AMPD2, ANGEL2, ANGPTL4, ANHX, ANKH, ANKRD13A, ANKRD17, ANKRD27, ANKRD40, ANP32A, ANP32E, ANTXR1, AP1B1, AP1G1, AP3S2, APBB1, APH1A, APLNR, APOBR, APOE, APOL1, APOM, APPL1, AQP1, AQP4, AQP5, AREL1, ARFGAP2, ARHGAP1, ARHGDIG, ARHGEF11, ARHGEF19, ARHGEF2, ARHGEF25, ARHGEF7, ARL2, ARL4D, ARL8A, ARMC7, ARPP21, ARRB2, ARSB, ASB16, ASB3, ASCC1, ASH1L, ASIC1, ATG12, ATG13, ATG4B, ATG4C, ATG4D, ATG9A, ATN1, ATOSA, ATOSB, ATP13A1, ATP13A2, ATP2A3, ATP2B3, ATP6V1A, ATP9B, ATXN2L, ATXN7L3, ATXN7L3B, AUP1, AXIN2, B3GALT2, B3GALT4, B3GAT3, B3GNT3, B4GALT1, B4GALT2, BACC1, BACE1, BAG6, BAIAP2, BCAP31, BCAS1, BCAT2, BCL2L1, BCL2L13, BCL3, BCL7B, BEND3, BET1, BGN, BLCAP, BLOC1S5, BLVRA, BMP1, BMP2, BOD1, BOD1L1, BPGM, BRD3, BRSK1, BSDC1, BSG, BTBD2, BTBD6, BTD, BUD23, C1QTNF1, C1QTNF3, C1QTNF5, C6, CABP4, CABYR, CADM3, CADM4, CALB2, CALCOCO1, CALR, CALU, CAMK1G, CAMK2A, CAMK2N2, CAMKV, CAMSAP1, CAPN13, CAPN15, CAPN3, CAPN5, CAPZA2, CAPZB, CARD9, CARNS1, CASKIN2, CASP9, CASQ1, CASR, CAST, CAV3, CAVIN1, CBFB, CBLN1, CBLN2, CBLN3, CBLN4, CBR4, CBX6, CC2D1B, CCDC102A, CCDC116, CCDC120, CCDC183, CCDC24, CCDC28B, CCDC85C, CCDC86, CCDC92, CCN5, CCND3, CCNG2, CD109, CD151, CD28, CD37, CD3D, CD46, CD47, CD52, CD79A, CD82, CD99, CD99L2, CDA, CDC42BPA, CDC42BPG, CDC42EP4, CDC42SE1, CDCA5, CDCA8, CDH23, CDK18, CDK20, CDK2AP2, CDK3, CDKN1A, CDKN2B, CDPF1, CDS2, CDSN, CEACAM19, CELF2, CELF3, CENPM, CERS3, CFAP97, CFL1, CHAC1, CHAF1A, CHCHD10, CHD2, CHD3, CHD4, CHD5, CHGA, CHMP3, CHMP4B, CHMP6, CHRNA4, CHST1, CHST10, CHST15, CHST2, CHST7, CHURC1, CIAO3, CIAPIN1, CIMAP1C, CINP, CISH, CLASP1, CLCN7, CLDN2, CLDN3, CLIC1, CLIC3, CLSTN3, CMPK2, CMTM7, CNFN, CNKSR3, CNN1, CNOT12, CNOT4, CNOT9, COL26A1, COL2A1, COL5A1, COL6A1, COL6A2, COL6A3, COL7A1, COLGALT1, COLQ, COMMD7, COMMD9, COPS6, COPS7A, COPS7B, COQ10A, CORO1B, CORO2A, CORO7, COTL1, COX10, COXFA4L2, CPLANE2, CPNE7, CPT1A, CRABP1, CRABP2, CREB3L1, CREB3L3, CREBBP, CRIP1, CRMP1, CRP, CRTAM, CRYAA, CRYBB3, CRYL1, CS, CSAD, CSDC2, CSGALNACT1, CSK, CSMD3, CSNK1D, CSNK1G2, CSNK1G3, CSPG4, CSRP1, CTDSP1, CTNNBIP1, CTNND1, CTNND2, CTNS, CTSA, CTSB, CTSK, CTU2, CUEDC1, CXXC5, CYB561, CYP1B1, CYREN, CYTH3, D2HGDH, DAAM2, DAP, DAPK3, DAZAP2, DBN1, DCAF12, DCAF15, DCK, DCP1A, DCPS, DCT, DCTN1, DDA1, DDAH1, DDI1, DDX41, DDX6, DEDD2, DENND1A, DENND6B, DERA, DES, DGKD, DHPS, DHRS13, DHRS4, DHX35, DIP2B, DIRAS2, DIS3L2, DKC1, DLGAP3, DLX3, DLX5, DNAJA1, DNAJA3, DNAJB5, DNAJC14, DNAJC30, DNASE1L2, DNM1, DNMBP, DOLPP1, DPH1, DPYSL3, DPYSL5, DR1, DRC4, DRC9, DRG2, DRGX, DSP, DTNA, DTNB, DTX3, DUS1L, DUSP22, DUSP3, DYNLRB1, DYRK1B, E2F4, EAPP, ECE1, ECEL1, EDEM2, EDNRA, EEF1A2, EEIG1, EFCAB6, EFHD2, EFNA1, EFNA2, EFNA3, EFNB1, EGLN3, EHD2, EID2, EIF2AK1, EIF3B, EIF4A3, EIF4EBP1, EIF4EBP2, EIF4H, EIF5, EIF5A, ELL, ELMO3, ELOA, ELOF1, ELP3, ELP5, EMC10, EME1, EMILIN2, EMX1, EMX2, ENC1, ENDOV, ENO2, ENSA, ENTPD1, ENTPD2, EPB41, EPHA4, EPM2A, EPN1, EPS15, ERI3, ERLIN1, ERLIN2, ESAM, ESRRA, ESYT2, ETV6, EVC2, EVI5L, EXOC3, EXOC3L4, EXT2, EZH1, EZH2, F12, F2R, F9, FAAH, FADS2, FAM110A, FAM117B, FAM120B, FAM131A, FAM13A, FAM167A, FAM50A, FAM78A, FARP1, FBLN5, FBRS, FBXL14, FBXL16, FBXL20, FBXO21, FBXO31, FBXO44, FBXO47, FBXW5, FBXW8, FECH, FEM1A, FERMT2, FGD1, FGD5, FGF18, FGF2, FGR, FHL3, FIS1, FITM2, FIZ1, FKBP4, FLII, FLNB, FLT3, FMNL1, FNDC4, FNDC5, FOSB, FOXC2, FOXF1, FOXJ1, FRMD4A, FRMD8, FRS3, FSCN1, FSTL3, FTO, FUZ, FXYD7, FZD1, FZD6, FZR1, G3BP2, GABARAP, GABARAPL1, GABRA5, GADD45B, GAL3ST1, GAL3ST3, GALNT14, GALNT17, GALNT2, GAPDHS, GAS7, GATA2, GATA3, GATA4, GATAD2A, GBGT1, GCK, GDI1, GDPD2, GET3, GFOD2, GGA1, GGA3, GID8, GIGYF2, GIMAP7, GIN1, GINS1, GIPC1, GJB2, GJC2, GLA, GLRX, GLRX5, GLYR1, GMPPA, GNAT1, GNG4, GNG7, GOLGB1, GOSR2, GPAT4, GPC1, GPD2, GPR143, GPR146, GPR37L1, GPS1, GPX3, GPX7, GRAMD1A, GRB7, GRINA, GRK1, GRSF1, GSS, GTF2F2, GTF2H5, GTF3C1, GTF3C2, GTPBP1, GTPBP2, GYPC, GYS1, GZMA, H1-0, H1-3, H2AX, HABP2, HAND1, HAND2, HAUS2, HAUS5, HAUS8, HCFC1R1, HDAC7, HDGFL1, HEPACAM, HES2, HEXIM1, HGS, HIF3A, HIGD2A, HIP1R, HIPK4, HLA-DMB, HLX, HM13, HMBOX1, HMG20A, HMG20B, HMGA1, HMGB1, HMGCR, HMGN2, HMOX2, HNF1B, HNRNPAB, HNRNPD, HNRNPK, HNRNPU, HNRNPUL1, HOMER2, HOOK2, HOXA10, HOXA3, HOXA4, HOXA9, HOXB2, HOXB4, HOXC4, HOXC6, HOXC8, HOXD9, HPCA, HPCAL1, HPN, HR, HRAS, HSD11B2, HSD17B8, HSF2BP, HSPA4, HSPB6, HSPB8, HSPBP1, IARS1, IDH2, IER2, IFITM10, IFNAR2, IGF2, IGFBP2, IGSF8, IL10RB, IL17D, IL1RN, IL21R, IL6R, IMPACT, IMPDH1, INO80B, INO80E, INSIG1, IPO11, IPO9, IQCE, IRAK1, ISL2, ISOC2, ISY1, ITFG2, ITGA11, ITGA2B, ITGA3, ITGA5, ITGA7, ITGB4, ITM2C, ITPKA, ITPKC, ITPR3, ITPRIP, ITSN1, JAG1, JCAD, JOSD1, JUNB, JUP, KAT7, KBTBD4, KCNC4, KCNH3, KCNIP2, KCNJ11, KCNN4, KCTD10, KCTD20, KCTD5, KCTD7, KDM4A, KDM5C, KEAP1, KHNYN, KIAA0930, KIF18B, KIF22, KIF3B, KIF3C, KIRREL3, KLC2, KLC4, KLF12, KLF6, KLHDC1, KLHL17, KLHL18, KLHL20, KLHL21, KLK5, KLKB1, KMT5A, KPTN, KRT14, KRT17, KRT74, KRT81, KRT85, KRTAP10-8, L1CAM, LAMA5, LAMB2, LAMC1, LAMP2, LAMTOR3, LAT, LBH, LCK, LCORL, LDB3, LDHD, LDLRAP1, LEF1, LENG8, LFNG, LGALS3BP, LHFPL2, LHFPL4, LHX2, LHX3, LHX5, LIF, LIMA1, LIMD2, LIN52, LLGL2, LMAN2, LMAN2L, LMO4, LPCAT3, LPO, LRBA, LRFN3, LRG1, LRIF1, LRRC25, LRRC51, LRRC71, LRRK1, LRRN4CL, LSP1, LSS, LTA, LTBR, LTO1, LY6G5B, LY6H, LYG2, LYNX1, LYPD1, LYPLA2, LYST, LZTR1, LZTS2, MAB21L4, MACROH2A1, MAD1L1, MAD2L1BP, MAD2L2, MADD, MAFF, MAGI3, MAGIX, MAOB, MAP2K2, MAP2K4, MAP2K5, MAP3K11, MAP3K4, MAP4, MAP6D1, MAP7D1, MAPK3, MAPK8IP1, MAPK8IP2, MAPK8IP3, MAPKAPK3, MAPKBP1, MARCHF2, MARCHF8, MARCKS, MARK2, MASP1, MAT1A, MBLAC1, MBP, MCAM, MCC, MCM3, MCRIP1, MDFIC, MDGA1, ME2, MED9, MEF2D, MEIS1, MEIS3, MEOX1, MEOX2, METAP1, MFAP2, MFAP3, MFAP4, MFGE8, MGAT1, MGRN1, MGST3, MIA3, MICAL2, MICALL1, MICU1, MID1, MIEF1, MIF, MIGA2, MINK1, MKS1, MLN, MLPH, MLST8, MLX, MMP15, MOB3A, MOB3B, MOB3C, MOCS2, MOCS3, MON1B, MOSPD3, MPRIP, MPV17L, MPZ, MRAS, MRFAP1, MRGPRF, MROH6, MRPL12, MRPL17, MRPL4, MRPL50, MRPS27, MRPS34, MSANTD4, MSN, MSX2, MTA3, MTCH2, MTF1, MTMR3, MUC15, MUL1, MXD3, MXRA8, MYADM, MYH14, MYL12B, MYL9, MYO10, MYO1B, MYO1C, MYO1D, MYO1F, MYOD1, MYOG, NAA50, NAA60, NAALADL1, NAB2, NACC1, NAGPA, NAIF1, NAPG, NARS1, NAT14, NAT9, NAV1, NBL1, NCALD, NCAN, NCDN, NCEH1, NCF2, NCK2, NCKAP1L, NCOA5, NCOR2, NCS1, NDEL1, NDRG1, NDRG3, NDRG4, NDST1, NEIL1, NFASC, NFKBID, NGEF, NGFR, NHERF2, NHERF4, NIPSNAP2, NKAPL, NKD1, NKIRAS2, NKX2-1, NKX2-2, NKX2-5, NLE1, NLGN2, NMNAT2, NOD2, NOL6, NONO, NPAS4, NPNT, NPR1, NR1D1, NR4A1, NRBP1, NRBP2, NRGN, NRSN2, NT5C2, NTNG2, NUDT16L1, NUDT4, NUDT9, NUP153, NUP210, NUP214, NXN, OAF, OCRL, OGDH, OGFR, ORMDL3, OS9, OSBP2, OSBPL7, OSCP1, OSR2, OTULIN, OVCA2, P3H2, PABPC4, PACSIN1, PACSIN2, PADI1, PAFAH1B2, PAK1, PANX2, PAQR3, PARP10, PARP11, PARP16, PATL1, PATZ1, PAX5, PCBP4, PCDH1, PCID2, PCIF1, PCK2, PDAP1, PDCD1, PDE8A, PDK2, PDLIM5, PDXDC1, PEX14, PFKFB2, PFKFB4, PFN2, PGAM5, PGAP2, PGF, PGGHG, PGRMC1, PHACTR4, PHC2, PHETA2, PHF1, PHF12, PHF2, PHLDB1, PHOSPHO1, PHYHIP, PI4KA, PI4KB, PIDD1, PIGS, PIK3IP1, PIK3R2, PILRA, PIM2, PIN1, PIP4P1, PIP5K1A, PISD, PITPNA, PKIA, PKIB, PKIG, PKM, PKNOX1, PLA2G2A, PLA2G2F, PLA2G6, PLAAT1, PLBD2, PLCB3, PLCB4, PLD3, PLD4, PLEKHB2, PLEKHD1, PLEKHF2, PLEKHG5, PLEKHO2, PLK3, PLPBP, PLPPR2, PLXDC2, PLXNA4, PLXNB2, PM20D1, PMEPA1, PMF1, PMM2, PMPCA, PNCK, PNKD, PNKP, PNMA8A, PNPLA2, PNPLA6, PNRC1, POC1B, POFUT3, POGZ, POLDIP3, POLE3, POLR1A, POLR1D, POLR1G, POLR2C, POLR2J, POLR3H, PPFIA4, PPIL2, PPP1R13L, PPP1R14C, PPP1R16B, PPP1R35, PPP1R37, PPP1R3F, PPP2R1A, PPP2R3A, PPP2R5C, PPP2R5D, PPP3CC, PPP4C, PPP5C, PPP6R1, PPT2, PRCC, PRELP, PRG3, PRKAG3, PRKCD, PRKCG, PRKCSH, PRPH2, PRPS1, PRR12, PRR13, PRR3, PRSS53, PRSS8, PRUNE1, PSEN2, PSMB8, PSMC3IP, PSMD5, PSMD8, PTCH1, PTCH2, PTDSS1, PTGDS, PTGER2, PTK7, PTMS, PTOV1, PTP4A3, PTPA, PTPN5, PTPN7, PTPN9, PTPRCAP, PTPRS, PTPRU, PXDC1, PYCR1, PYGO2, QRICH1, RAB11B, RAB15, RAB1B, RAB22A, RAB25, RAB26, RAB33B, RAB35, RAB36, RAB37, RAB39B, RAB3A, RAB4B, RAB5C, RAB7B, RAB8A, RABGAP1, RABGEF1, RABIF, RAC2, RAD1, RAD23A, RAD52, RADIL, RALGAPB, RANBP10, RANBP3, RANGAP1, RAP2A, RAPSN, RARA, RARG, RARRES2, RASD1, RASD2, RASGEF1B, RASL11B, RASSF5, RAVER1, RAX2, RBFOX2, RBFOX3, RBM23, RBM28, RBM43, RBP1, RBP2, RBP5, RBPMS2, RCAN3, RCBTB1, RCCD1, RCE1, RCN3, RCSD1, RCVRN, RECQL5, REEP1, REEP2, REEP6, RELL2, RELT, REM1, REXO1, RFK, RFX1, RFX2, RGP1, RGS14, RGS3, RHBDD1, RHBDD3, RHOB, RHOD, RHOG, RHOJ, RHOT2, RING1, RIOK3, RIPK4, RNASE3, RNASEH1, RNASEH2A, RNASEK, RNF10, RNF122, RNF141, RNF157, RNF166, RNF170, RNF185, RNF19B, RNF43, RNF44, RNF5, RNPEPL1, ROGDI, RPA1, RPH3A, RPL22L1, RPRD1A, RPS6KA2, RPS6KA4, RPTOR, RPUSD1, RRAGA, RSAD2, RTF1, RTL8C, RTN1, RUNDC3B, RUSC2, RUVBL2, RXRB, RXRG, RYR1, S100A3, S1PR2, SAE1, SAMM50, SAPCD1, SARM1, SART1, SAXO4, SBDS, SBF1, SCAMP2, SCAMP4, SCAMP5, SCARB1, SCARB2, SCG3, SCGN, SCN1B, SCN4B, SCRN1, SCYL3, SDC1, SDHAF1, SEC61A2, SECTM1, SELENON, SELENOO, SELENOW, SELPLG, SEMA4F, SENP5, SEPTIN3, SEPTIN6, SERPINA1, SERPINA12, SERPINB2, SESN1, SEZ6, SFN, SFRP1, SFSWAP, SFTPA1, SFXN2, SFXN3, SGPL1, SGSM1, SGSM3, SGTA, SH2D3C, SH2D6, SH3BP5L, SH3GL1, SH3GLB2, SHARPIN, SHB, SHC1, SHKBP1, SHLD2, SHMT2, SIAH1, SIRAL2, SIRPA, SIRT2, SIT1, SKI, SLC12A4, SLC12A5, SLC12A7, SLC13A3, SLC17A7, SLC17A9, SLC1A1, SLC1A2, SLC1A3, SLC20A2, SLC22A17, SLC22A23, SLC25A11, SLC25A17, SLC25A22, SLC25A25, SLC25A29, SLC25A34, SLC25A39, SLC25A41, SLC25A44, SLC25A48, SLC26A6, SLC27A1, SLC27A5, SLC28A1, SLC29A1, SLC2A11, SLC2A12, SLC30A3, SLC31A1, SLC35A2, SLC35A4, SLC37A1, SLC37A2, SLC38A10, SLC38A12, SLC38A3, SLC39A13, SLC39A5, SLC3A2, SLC43A2, SLC44A2, SLC46A1, SLC46A3, SLC4A11, SLC4A2, SLC52A1, SLC6A1, SLC6A8, SLC75A1, SLC7A6, SLC7A8, SLC9A6, SLCO2B1, SMCP, SMG5, SMG7, SMG9, SMIM1, SMTNL2, SMURF1, SMYD1, SMYD5, SNAI1, SNAPC4, SNCB, SNCG, SND1, SNF8, SNORC, SNRPA, SNRPD2, SNTA1, SNU13, SNX17, SNX19, SNX20, SNX9, SORBS3, SOX10, SP1, SP2, SPACA4, SPATA2, SPATA20, SPATA2L, SPG7, SPI1, SPINT1, SPMIP7, SPN, SPOCK2, SPPL3, SPRY4, SPSB1, SPSB3, SRD5A1, SRF, SRPK3, SRSF2, SSBP3, SSH3, SSNA1, ST18, ST7, ST8SIA6, STAT3, STIP1, STK38L, STMN2, STMN3, STPG1, STS, STX18, STX1A, STX1B, STX3, STX6, STXBP1, SUCLG2, SULT2A1, SULT4A1, SUMO3, SUSD1, SV2B, SVIL, SYNGR3, SYNM, SYNRG, SYP, SYT11, SYT13, SYT3, SYT7, TAGLN, TAGLN2, TAMALIN, TAX1BP3, TBC1D14, TBC1D16, TBC1D17, TBC1D20, TBC1D22A, TBC1D22B, TBCEL, TBP, TBX6, TCEANC2, TCF7, TCF7L2, TCL1B, TCN2, TCP11, TDP1, TEAD3, TECR, TENT4A, TFAP2C, TFCP2, TFE3, TFEB, TFF3, TGFB1I1, TGFB3, TGFBR2, TGFBRAP1, TGIF1, TGM2, THAP10, THTPA, THY1, TIMM10, TINAGL1, TJAP1, TK1, TLE2, TLE3, TLK2, TLNRD1, TM6SF2, TM9SF1, TM9SF3, TM9SF4, TMBIM1, TMBIM6, TMC6, TMEM120B, TMEM129, TMEM222, TMEM229B, TMEM234, TMEM278, TMEM59L, TMEM63B, TMEM86B, TMEM9, TMEM97, TMOD4, TMUB2, TNFRSF1B, TNFRSF4, TNFSF12, TNNT1, TNRC18, TOB2, TOM1, TOMM22, TOMM40, TP53I13, TPI1, TPPP3, TPRKB, TPSAB1, TRANK1, TRAPPC12, TRAPPC2L, TRAPPC9, TRARG1, TREX1, TRIB1, TRIB2, TRIM11, TRIM25, TRIM29, TRIM3, TRIM44, TRIM46, TRIM47, TRIM9, TRIP10, TRMT61A, TRPV4, TSC22D1, TSC22D4, TSKU, TSPAN14, TSPAN4, TSPYL2, TTC19, TTLL11, TTLL12, TUBA3E, TUBAL3, TUBB4A, TWIST2, TWSG1, TXNRD1, U2AF2, UBAC2, UBE2E2, UBE2L3, UBE2L6, UBE2M, UBE2V1, UBE2Z, UBE3C, UBE4B, UBIAD1, UBLCP1, UBR7, UBTD1, UCHL1, UCK1, UCN3, UGT3A1, UGT8, UMPS, UNC13B, UNC13D, UNK, UPK3B, UQCC1, UQCRC1, URM1, UROS, USH2A, USP12, USP19, USP20, USP40, USP5, USP8, VAMP1, VAMP2, VASH2, VAT1, VAV3, VDAC2, VEGFB, VIPR1, VIPR2, VMA21, VMAC, VMP1, VOPP1, VPS11, VPS13C, VPS13D, VPS18, VPS26B, VPS8, VSTM2L, VWA2, WARS1, WASF2, WDR26, WDR48, WDR77, WDR81, WEE1, WIPI2, WNK1, WNT2, WTIP, XKR8, XRCC3, YARS2, YBX2, YKT6, YPEL1, ZAR1, ZBTB21, ZBTB43, ZC3H12A, ZC3H18, ZC4H2, ZCCHC12, ZCCHC17, ZCCHC24, ZDHHC14, ZDHHC5, ZDHHC6, ZDHHC8, ZFAND2A, ZFAND2B, ZFAND3, ZFP36L1, ZFX, ZMAT2, ZMIZ2, ZMYND12, ZMYND8, ZNF177, ZNF32, ZNF346, ZNF362, ZNF385A, ZNF423, ZNF48, ZNF527, ZNF532, ZNF566, ZNF583, ZNF592, ZNF668, ZNF76, ZNF777, ZNHIT3, ZSCAN2, ZSWIM1, ZWILCH, ZWINT, ZXDC, ZYX, ZZEF1

Column: pone.0249406.s001.xlsx-2883-Unnamed_1
Genes (568): A1BG, ABHD17C, ABLIM2, ABR, ACP2, ACSBG1, ACVR1, ADAT2, ADCY3, ADD2, ADGRD1, AFAP1L1, AFG1L, AGGF1, AK2, ALDH2, ALG11, ALG12, ALKBH1, ALKBH2, AMH, AMMECR1, AMOTL1, ANGPT2, ANGPTL7, ANO10, ANTXR2, ARHGDIA, ARHGEF3, ARHGEF4, ARHGEF6, ARHGEF7, ARMC7, ARPC5, ARV1, ARVCF, ASB5, ASCC2, ASF1B, ATG14, ATP1A2, ATP5F1D, ATP6AP2, ATP6V0A1, ATP8B2, ATXN7L3, B3GALNT2, B9D1, BABAM2, BATF, BAZ1B, BCAN, BCL2L2, BPTF, BRWD1, BTBD19, BTBD6, BTNL2, C1QC, C1QTNF1, C1QTNF6, C1R, C2CD2L, CA5B, CAMK1G, CAMKK1, CAMKK2, CAPS, CARD10, CARM1, CARMIL1, CATSPERT, CAVIN1, CBX6, CCAR2, CCDC117, CCDC120, CCDC126, CCHCR1, CCL22, CCN5, CCNY, CCR1, CCR4, CD14, CD8B, CD99, CDC25A, CDC42BPA, CDC42EP4, CDH15, CEPT1, CFAP61, CFAP74, CHD2, CHERP, CHMP4A, CHMP4C, CHRD, CLDN2, CLEC1A, CLIC3, CLMP, CLTB, CLU, CMTM7, CNNM4, CNOT7, CNP, CNPY4, COQ9, CORO6, COX10, CPM, CPNE8, CREBBP, CRISPLD2, CSDE1, CSF2, CSF3, CST7, CTDSP2, CTTN, CUEDC1, CUL3, CYP4V2, DAGLB, DAP, DAZAP2, DBF4, DCAF11, DCAF15, DCLRE1A, DCPS, DDAH1, DDX21, DECR2, DFFB, DHCR24, DHRS13, DHRS7B, DLG5, DLX1, DNAJA3, DNAL1, DOCK1, DOCK9, DOHH, DTNB, DTX1, DUSP3, ECEL1, ECH1, EDF1, EFCAB6, EFHD2, EHD4, EIF4H, ELAC2, ENTR1, EPAS1, EPN1, EPN3, EPS15L1, ERCC6L2, ERLIN2, ERRFI1, EVI5L, EXOC3L4, FAM13A, FAM162B, FAM168B, FAM20A, FAM234A, FBXO3, FBXO47, FCGRT, FEM1A, FEZF2, FGF2, FHL2, FITM2, FKBP5, FLACC1, FRMD4A, FRMD8, FSHB, FTO, FXN, GADD45B, GADD45G, GALNT16, GAMT, GATAD2A, GCK, GDAP1, GDPD5, GFRA1, GFRA3, GINS1, GINS3, GJC1, GMDS, GNB1, GOLGA7B, GOLPH3, GOT2, GPAM, GPR162, GPR17, GPR21, GRAMD1A, GRIN1, GSR, GTF2H4, GTF3C1, H2AC25, H2BC21, HADH, HCLS1, HEATR6, HEPACAM, HEPHL1, HES2, HMG20A, HNRNPAB, HPCAL4, HSPB1, HSPB3, IDE, IER3, IFNAR1, IFT46, IGDCC3, IGF2, IGF2BP1, IKZF5, IL21R, ING2, INPP5K, INTS6L, IRF8, JCAD, KBTBD12, KCNH3, KCNK7, KCNT1, KCTD10, KCTD20, KDM6B, KEAP1, KIF24, KIF3B, KLC3, KLF11, KLHDC8B, KPNA6, KRT80, LARS2, LBH, LCP1, LDLR, LEP, LHFPL2, LHX5, LIMD2, LIPE, LIX1, LIX1L, LLGL1, LMO3, LNP1, LOXL4, LRRC10B, LRRC20, LRRK1, LSM2, LUC7L, LYPD1, LYZL6, MAB21L4, MACROH2A1, MACROH2A2, MAP7D1, MARCHF8, MARVELD1, MAT2A, MCHR1, MCOLN1, MED18, MED20, MEIS1, MEN1, METAP1D, MGLL, MIA3, MIOX, MLLT3, MOCS1, MON1B, MRE11, MRPL13, MRPL14, MRPL18, MRPL46, MRPS7, MRTFB, MSC, MTCH2, MTHFR, MYADML2, MYBPH, MYO10, MYO15B, MYO18A, MYOZ3, NAIF1, NAP1L5, NAPB, NDRG1, NDUFAF6, NEURL4, NFE2L1, NISCH, NKX2-1, NLGN2, NNT, NOD2, NOSIP, NR2F1, NRXN2, NSUN2, NSUN5, NUDT16, NUDT16L1, NUDT3, OTUD4, PACSIN1, PADI1, PAOX, PAQR3, PAQR8, PCID2, PFKFB3, PGAP4, PGPEP1, PHLDB3, PHOSPHO1, PI16, PIP4K2A, PITPNA, PITPNB, PLAT, PLCB3, PLCD3, PLCG1, PLEKHA6, PMM1, PNMA8A, PNPLA1, POFUT1, POFUT2, POLA2, POLR3H, POMGNT1, PORCN, POU6F2, PPP1R16B, PPP2R5C, PRCP, PRIM1, PRIM2, PRKAR1B, PRKN, PRPF38A, PSEN2, PTAFR, PTDSS1, PTPN11, RAB13, RAB39B, RAB7B, RAB8A, RABEP1, RABL2B, RAD9A, RAF1, RANBP3, RAPGEF2, RAPGEFL1, RASGEF1B, RASL11B, RASSF7, RBM23, RDH8, RECQL5, REXO4, RFX2, RGS16, RGS3, RIC3, RIT1, RNF111, RNF122, RNF25, RNF34, ROBO4, RPRD1B, RPRML, RPS27, RPS6KA2, RRP36, RTL8C, RUNDC3B, SAMD14, SART3, SATB1, SCAF1, SCAMP2, SCARA5, SCRN1, SEC16B, SELPLG, SERPINB2, SERPINB9, SERTAD4, SETMAR, SEZ6L, SGCB, SGPL1, SH2D3C, SH3BP4, SH3GL2, SHC3, SHF, SHISA4, SIK3, SLC22A23, SLC25A25, SLC25A42, SLC25A44, SLC28A1, SLC2A6, SLC35C1, SLC37A2, SLC4A11, SLC6A1, SLC6A2, SLC7A6, SLC7A6OS, SLC8B1, SLCO2B1, SNAI2, SNRPB, SNX24, SPATA2, SPATA7, SPDL1, SPRYD4, SRRD, SSBP3, ST3GAL6, ST6GAL2, STARD7, STK38L, STN1, STRA6, STS, SUPT4H1, SUSD2, SUSD4, SV2A, SV2B, SYK, SYNDIG1, SYNGR2, SYS1, TAF1C, TBC1D20, TBC1D5, TBC1D8, TBCEL, TCAF1, TEAD2, TEC, TFB1M, TFE3, TGDS, TGFB1I1, TGFB3, TGFBRAP1, TGM2, THG1L, THSD4, THY1, TINAGL1, TLCD5, TMED4, TMEM120A, TMEM129, TMEM130, TMEM140, TMEM161A, TMEM163, TMEM184B, TMEM231, TMEM37, TMEM43, TMEM68, TMEM81, TMUB2, TMX3, TNFSF8, TNK2, TNPO2, TNS3, TOMM22, TRIM25, TRPS1, TSNAX, TSPAN14, TTC3, TTC4, TTC7B, TTC9, TTLL11, TTLL4, TTPAL, TTYH2, TXNRD1, UBR7, UBXN8, UFD1, UNC5B, UPK1B, URB1, UTP14A, VAT1, VPS26B, VPS33A, VPS36, VSIG10, VWA3B, WDFY2, WDR5, WDR81, XRCC2, YY1, ZBTB9, ZC3H18, ZDHHC17, ZDHHC20, ZDHHC3, ZDHHC5, ZFAND4, ZFP36, ZFP64, ZFX, ZFYVE19, ZFYVE27, ZGPAT, ZNF148, ZNF341, ZNF511, ZNF592, ZNF668, ZNF710, ZZEF1
